Paper: PMC4496199
Gene lists read by software from the paper's tables and supplementary files (Rummagene). Names were converted to human gene symbols, whatever the organism studied; row order is not kept.

Column: oncotarget-06-9018-s002.xlsx-Sheet1-Gene_Symbol
Caption: are designated as K5+/K19− or K5+/K19+ based on keratin expression (Microarray accession no. GSE22580, **Supplementary Table 1**)
Genes (1405): CDH2 SLC49A3 EDNRB OPRPN CEP41 RCOR1 ERF ARMCX4 POLR3E CEP44 CYP7A1 MUC17 ZNF215 ITGBL1 MTIF3 SLC9A1 EHMT1 ONECUT2 ZNF92 SLC19A3 SEMA6D IRF4 REG4 SETDB2 IL22 ENPP1 GLS2 LIMK1 SYCE1 RUNX2 CATSPERT LRRC19 IBTK KLHL14 FAM161A OR1A1 CD44 CAPS PTPN9 BST1 ZDHHC14 LAMB4 MFSD12 CA7 GABRA5 ACOT11 STH ISYNA1 CD84 PDGFB ERICH6 CEBPE OTX2 FIGLA LY6D EXOC5 RASGEF1C SACK1B GATA2 CACNA1G NUP50 IL1RN CFAP96 TEX38 PRSS35 MAP2K7 ZBTB37 NOL4L MARK1 CYBB DMRT1 NUP210 ZNF333 CAMKMT NKAPL RRAGC FGD2 SLC26A1 CD163 FOSL2 UNC5CL BORCS6 UPK2 TAS2R45 STAT5B HS2ST1 CD9 STEEP1 CEP19 LRRC63 KIAA0408 ADAMTS3 ISLR2 SLC6A6 MAU2 DGKB MLXIPL SOX1 RRP12 FGF14 ID4 UBE3A TLR7 ASB4 ZNF576 FCRL5 PAK4 ATP9B APLN TNXB RUNX1 GATA4 HPR KPLCE SYT15 PNPLA2 GSTK1 ATP8B4 ADAM12 PDE5A SOS1 KCNJ4 HTR4 CFI FMN2 DRC2 DNM1L ZFP28 ACSBG1 POU2F2 MRPS5 SIAE TRIM40 DUSP19 MRPS18C GIP ROM1 CYP4V2 SMPDL3A GPR174 TWF1 CPXCR1 KCNAB1 PGA3 PBOV1 MSTN PIGG VPREB3 TTLL3 MORC1 RIMBP2 GOSR2 ANGPT1 NFATC1 THEMIS MAP1LC3C SMG6 AURKB PHLPP1 TXNDC8 CHCHD5 TECRL IDUA PHLDB2 KRT84 VWDE PLA2G12B DSE TAS2R9 DNAH6 COL25A1 THEM5 FNBP1 EPB41L1 CDC20B ATP6V0A4 GNG4 MYCT1 SYNE1 PLCXD3 RUNX1T1 F11 CLEC3A C1QTNF9 HAL NALCN TERB2 CASZ1 DNMT3A ATP1A3 LIX1 SEMA6A CHAF1A MFGE8 HSD17B3 TNS1 SORBS2 DTNB FABP7 MS4A2 VIPR2 AKAP8L OR1Q1 HNF4A DRC8 RUBCN TEAD2 ASIP TLX1 PROCA1 STAT3 CREBZF MBNL1 PRKN CD244 CD72 FAR1 PSMD6 NSMAF KMT2A TMEM67 DENND10 FGF18 CHRD CNN1 LARGE1 WRNIP1 SDC2 VAMP5 TGFB1 CTSG DOCK3 GFRA1 FNDC3B FABP4 ZNF385B CD28 PSMB2 POU2F3 RBP3 ITGB7 EGFR TNFRSF10D LARP4B MTSS2 RDH10 PRKG1 NES PLA2G2A NPPB ENPP3 SMC1A NCAPH2 MYT1 IFNG JAG1 POFUT2 TSSK3 NELL2 JCHAIN ZNF568 CDKL2 SLC14A1 NFIX SUN5 GSDMB MVB12B EXOSC6 PRRX1 ATP5F1A HECW2 TMT1B GALT GRIK2 CLDN20 ATP1A4 TREML4 DTWD1 PZP DRD5 FAM9A TAS2R8 THSD7A HMGCLL1 LMOD3 GNG2 DLG1 MMP8 P2RY13 RNF183 HSPB7 RECQL5 SPIC NALF1 CADPS NDFIP2 TEX15 ARHGEF2 GREB1 PLEKHA8 PPIL2 MT1G TAS2R1 PLPP3 CDS2 ZNF229 PRAM1 SLC26A7 NR3C2 HORMAD2 EIF4G2 CABCOCO1 KLHL6 MCMDC2 FCRL1 ZNF682 CPM ALG2 PAX3 MYO3A ZBTB7A TBX2 PTPN5 CACTIN MRPL39 ZNF506 GJA4 USP33 EXOSC2 RNF151 TGM2 GRIN2A ZNF502 NTSR2 PPP1R17 ALK SYCP2L CCR6 DCX GABRG2 CILP2 CLEC4M CYP4A11 MPEG1 EMCN IVD ITIH1 FAM78B IGFALS APAF1 CFAP53 KCND3 TMPRSS2 ARF1 KLHL32 RASGRP1 RIN3 KIR2DL5A PKP3 CLEC4F NUDT16 HOXC12 ROBO2 SPATA3 GET4 FAM227B SIRPG EPHA4 NR1H4 PHKG1 LMAN1L IGSF10 CDH7 AQP4 FERMT1 LPIN1 MAP3K13 OR7A5 NOP16 KIDINS220 KCNJ16 PAG1 ATOH7 PTPN2 TMCC2 ZNF395 CNGA4 TERT ERMN SCGB1D2 H2BC1 RAPGEF5 IPO8 PIP5K1B KRR1 IL22RA2 CXCR3 GRIK1 BMAL2 RPAIN RNF141 SPAG11A PLCL1 RBM25 CNBD2 SCN3A RAB3B CXorf51A PDE6A SLC2A4 PREX2 FARP2 KRTAP4-7 ZNF280B DPF3 RHAG LIPA CIBAR1 SIRT5 DYNC1LI2 KRT31 EFTUD2 SV2C EYA4 BTLA SLC36A1 NAALAD2 FCER1A ZDHHC13 KAZALD1 LCE1E MAPT ATP11C PDIA2 MAP3K6 ADH1B ENPP5 CFHR4 CYYR1 PDK2 SALL3 GLI2 PTGER3 CDKL3 PYGO2 MICU3 ZNF585A UGGT2 SLC13A4 ABCD2 SLC25A45 CCDC110 SP4 IQCH CCAR2 GLYATL1 CEP290 TLN2 BPY2 PARP15 ST18 HOXD4 PKD1L2 SNRPB2 NOVA1 LRP1B CPSF1 SIGLEC6 FABP3 FCGR2B XPNPEP1 DTNA PGM5 ATP2A1 CSF2 ZNF417 ABRA NCOA1 AGBL3 CCDC171 SLC2A9 HAVCR2 NR5A1 MASP1 SEC16B RYR2 DMBX1 PLCB4 MTSS1 HIF3A SLC12A3 MED12L FMO5 MANEA TINAG KCNA5 HSD3B1 BRINP3 GRIA2 ADAMTS8 MACROD1 IL26 MCF2L2 BRSK2 C1S MINAR1 ARL11 ARHGAP6 KCNJ12 C9orf152 PRKAA2 KANSL1L NOS2 ZNF396 CFHR3 CCDC102B TRAPPC3L PAX6 BLOC1S3 MRTFB PIK3C3 BANK1 CPB2 TRIM58 FLACC1 DOK1 GRK7 ZNF844 CENPV SMIM11 MRPS22 FDCSP TIAL1 CHST9 RIMKLB EFCAB5 EFNA5 VPS13A MRPL38 ZFYVE28 DLGAP2 NPHP4 PARM1 KANK3 APIP LST1 SOSTDC1 PPIL6 MORN5 PRTN3 ZNF677 MMP20 CBLN4 ACBD4 KREMEN1 SFXN4 KRT33A GYS2 PPEF1 KRTAP19-1 CCDC57 DNAJC12 ASIC5 ESR2 CAMSAP1 ATP2B3 SFT2D3 ACOD1 SERP2 PLEKHA3 RYR3 ZDHHC15 CIMIP4 ABCC3 FMNL1 TMC5 RASGRP4 CFTR TRNAU1AP BHLHE41 GABBR2 BCAM FGD3 CD99L2 SCML4 NKAIN4 IL17A CD3E ABHD8 KLRC4 GPM6A PIK3CG CCDC197 LAPTM5 ANKRD55 ZNF154 TMEM145 GAREM2 KCNN3 CDH11 DNAH1 MUC13 NAV3 PTCRA CD53 SHOC1 BDH1 CACNA1C PHACTR2 MORN1 KHDC1 SH2D4B SPHKAP FXYD1 HEMGN PARD3B ANKRD45 SPRED2 PI4K2B TOLLIP GPLD1 FBXO43 TRUB1 SLC7A7 MEDAG TIGD4 NXPH2 TOM1L2 BCAS1 PROK2 ANK1 FBXL7 KRT74 ZNF347 PCDHGA3 PRLR GH2 SLC9B1 TEDDM1 DRC12 ENPP6 DOK5 RBBP6 OR5L2 CFAP46 GMFG EPS8L2 ZCCHC3 SH2D1B SLC38A3 PATE1 AMOT PAH HOXB8 HES6 GEMIN7 TTC6 HECTD4 EIF3M RNF213 ATXN2L CACNA1I STAMBPL1 GPR173 MGAT4A ZC3H4 IGSF5 SGSM2 CAPZA3 SEMA3B ODAD2 PDE11A ZRANB3 GPR37L1 LTK KDM5B ASXL3 ENTHD1 BMP7 COL8A2 KLHL9 NLRC4 TMEM43 IL36R MYEF2 SYT11 JPH3 ZNF704 DMAC2 MXRA8 PHF12 TMEM144 IFNA21 NME5 RFPL1 TP53BP1 KCNJ8 ZFP42 TCF3 BCL2L14 HEATR4 TLK2 ZNF605 LHX9 PLCE1 MAGEA4 POU2AF1 SYK PDE6B PDILT CPA5 EML5 ABHD5 SPATA6 PAQR5 S100A13 PSMD5 DNAJA4 CAPN10 ADAMTS17 PRRT2 DMRT3 PIK3R4 MUC5AC MAGI1 LMAN2 NKX6-1 ZNF622 NCOA2 SCNN1B FIBCD1 ALKBH4 PTGDS MMP16 MEP1B GLRA3 MATK KBTBD2 MYL3 COBLL1 ESR1 DBT MPL STK33 ARV1 HBS1L EPB41L3 TECTA BPIFA1 FHAD1 STX8 TIGD3 KCNV2 SPINK2 ABCA13 CDC14A AIPL1 TLL2 TACSTD2 GPAT4 RAPGEF1 TIE1 ADRA1A NAP1L3 RNFT1 TFAP2C ST3GAL4 INSR HERC6 BEX5 LY9 CACNG8 MIDEAS DEFB114 PXDNL PCDH19 UBE3D ZNF239 MCF2 SNAP25 IFNA14 HMGB2 NTN1 OR51E2 CARMIL1 MYOM2 HPCAL4 PIPOX EFHC2 CORIN DCN SCN11A METTL21C ULBP3 CLEC5A KCNQ5 EBF1 IRAK3 ARID5B TTC38 RERE MAP1A HYDIN METTL6 EDN3 FLG2 RBM24 SEZ6L GBX2 ANKRD18A RNLS CD27 NUMA1 SPATA6L AMBRA1 F13A1 PRMT2 CPEB2 KLHDC1 SPMAP1 COL28A1 ERICH3 ASTN2 SAGE1 ADIPOQ PTPN7 AGXT TP53AIP1 PSORS1C2 TCN2 TAC1 GNS TGFBR3 PSMD4 CACNB2 NEK6 TMC6 SLC25A30 DRC11 ACTN2 PER3 SYNPO2 CP AVPR1A ZFHX3 MTMR8 GIT2 SOX17 OR1A2 CCDC181 CCN6 AKT1S1 SNX18 DEUP1 FBXO4 USP49 CD34 NFYA LCP2 STARD6 LIMCH1 HAPLN1 PHF8 NCAM1 SCRN3 MLANA AKR1E2 CNKSR2 C8orf74 NAA30 TGFB2 FAM171B ARHGAP15 NLGN4Y C9 FBXW10 RRAD NTRK2 ZNF549 HLA-DQA1 FANCD2 KLHL28 ACSM5 SGPP2 IZUMO4 ZNF829 FBXO24 NCOR2 TMPO FSD1L PRKCG NAPB FCAR LECT2 IRAG2 SNRNP70 BAGE FOXA2 DPP6 TBX3 LRRC27 GAL3ST3 TRADD RGS13 PPIA METTL27 STAP1 MYRF N4BP2L1 DPPA4 ARL4D CHDH GYPA VDR GPR37 ARMC9 DCDC1 ATP1B4 ZMYND11 THPO CEACAM7 VSTM2A EN1 TBL1X PPP2R2C DRP2 LOXHD1 CYP21A2 PCDHB9 TAF1L MAF POSTN PRDM16 GABRG1 OGT ZNF688 TLR4 RFLNA SNRPN TCP11L2 CD40 VPS36 RHBDD3 ZNF521 ADORA3 FGFR2 GCSAML PLXNA4 CLDN17 STT3B GAD2 NEFL NLGN1 SPAG8 SLURP1 TIMP4 TXNRD1 ZBTB7C KIAA1549L PTH MBD2 ZNF492 RORC ATP8A1 REPIN1 WFDC8 SLX4 DEFB125 RNF168 DCBLD2 LSM14B RASGRP2 KCNIP3 RIF1 QTRT1 COPS4 TEX12 TJP2 FAM167A ADAM18 ZCWPW2 SIRT4 ARSG SLC5A12 PTGDR ELMOD1 CD48 PVRIG MMP2 BTG4 FYCO1 RTN1 NPAS3 HSPA12B LGSN ALB KLK15 SSTR2 BRWD1 SARM1 TRIM31 IAPP LRRC56 ZFP1 PSTK SUSD3 CIMIP2A DNAH11 DNAH3 AKAP17A HJV LDB2 COL3A1 RMDN2 SOX6 WNT5B HTR2C SLC28A1 IFFO1 GARIN1B HIPK3 TLE6 VWA3B WNT3 PAX8 ST8SIA4 CATSPERE IREB2 POPDC2 ZNF157 RIT2 FMNL2 TNFRSF18 CASR KCNS2 ARL2BP BLTP1 TMCO5A ELMOD2 SCNN1D QTGAL AKAP9 DDX3Y RNASET2 GUCA2B DNAH17 OMG LRRC7 GNRH1 PRKD3 ATRNL1 NDUFS4 NEK1 THY1 TRPC4 FCHO1 SLC60A1 YTHDC1 TSPAN8 CLEC11A THBS2 PLCB1 TMEM132B KCNB2 PDGFRA KALRN CFC1 COL5A1 QTRT2 TOX MS4A6E SNTB2 RAB3C TTN POLR1H MC2R SKIDA1 CCDC150 ABCC9 GYPE APOC2 NSMCE4A CHD5 ACKR5 SLC26A3 LIN28A GAB3 MIB1 ITM2A HTN3 PDE4DIP NUDT7 AHCYL1 CST1 CA3 SPON1 EPYC CMYA5 EMX2 RASA3 CD36 LRRC59 SLC35D2 CDO1 GPR25 RBM11 PRDM6 C5orf24 ZNF558 LCP1 GUCA1C FUT9 MZF1 DPY19L1 XYLB PLEKHS1 TGM7 OR2A4 RPS6KA6 STAG1 WDR86 SLC44A5 ST14 PTH2R EYA3 TSPAN9 CHRNG AGTR1 UNC79 ZNF334 SCTR LRRTM4 NIN CALML4 HSD17B12 MRPL55 ZNF365 CTBP2 EPDR1 TRIP11 RBM47 MAOB RANBP3L PDPN ITSN1 CDKN2A SOX12 CXCL14 LRP1 SAXO2 KIAA0825 ATP10A C20orf141 HUWE1 CDHR1 TFPI CBLB CFAP91 GPC5 UBE2Q1 SPEF2 PNPLA3 ZNF551 ALDH6A1 CRHR1 ESRRB PMEL USP54 TADA3 ANKRD42 SCN10A CYTIP GCG IGSF11 USP27X UGT3A1 ITGB3 HLA-DRB4 IGL DUS3L AFG3L2 LRP2BP SLC22A7 SGIP1 TSPAN18 RXFP1 IL1RAPL1 ERBB2 SPOCK3 TCERG1L KCNJ15 GRIK3 RFFL MTCL1 PRKCZ IRAK2 CLCN4 FRAS1 DPY19L2 FCN2 ARMC8 CFAP43 SLC26A8 CEP164 ZNF169 TMC8 CCDC27 SSTR1 KISS1 CELF2 ACAD10 PPARA FOXE1 USP29 MAPK4 AHCTF1 EPB41L4B REPS2 HHLA2 ABCB1 SPX ERBB4 ZNF835 LEPR NR0B1 FLT3LG MAGIX RDH13 TMEM74 CYTH1 TGM4 GSTA1 GDA ANGPT2 ERICH1 EYA2 PIEZO2 MAGEB18 FOXH1 TSLIG3B SLAMF7 RASSF5 FRMD4A ITPR1 KCNMB1 TMOD1 CYP2C9 MEIOB RFC1 TMEM259 ETV1 PDE10A PCK1 CXCL12 ANKRD2 PTGFR FAM133A CRB1 P2RY10 TMEM163 TAS2R4 WFDC9 PM20D1 DNAH2 PRL RAD9B AKAP6 ZNF221 FUCA1 GALNT16 COL11A1 SHE TACR1 NUP54 CLEC4D CRHR2 EFR3B VHL VPS18 TRA SPAG17 FAM149B1 CCDC117 GALM SLC2A8 ELAPOR2 PSG1 TMEM196 RNF182 FKBP15 LYNX1 DNAH9 TAFA5 ARL6IP6 ABHD12B ADAM22 COL5A2 ODAD4 TSC22D3 S100B FAM167B FAS ZCCHC13 STXBP5L CSMD1 AKAP14 NOBOX COG2 WDR59 DACH1 TMEM176B LATS1 STPG1 PLA2G3 PHF20 DPYSL4 MOV10L1 SACK1H RSAD2 LGI4 KCNH5 VPS50 LMO3 CNIH3 CCR7 OR2F1 CHRNA3 NLRP3 ICAM4 TTLL11 PTPRD DISC1 UNC93A TTBK1 SEMA6B CD200R1 KITLG IL20 OLFM1 DECR2 C3orf38 BCL2L15 CDC42 TSR3 ATG9B NPRL2 RBM4 SNX22 BEX4 MYO1F IL36B MUC4 HSPB6 C11orf87 ENAM TAPT1 H1-7 SLC24A5 VCL PGS1 CYSLTR1 ELAVL4 EPHA5 GPR45 FAM9B PCDH7 APBA1 HUS1B SLC1A2 KANSL3 DMP1 MITF TFB2M SLC68A1 ARHGAP23 CNR1 EGLN3 PLEKHG3 HCAR1 BSND TAT BTC NRXN1 ZNF41 NWD2 CDK2 NANOS2 OR2L2 BCL2L1 COL21A1 TLN1 UCP1 KCTD15 WDR24 PPP1R37 CLIC5 SIRPB1 SCN1A PKD1 PRIM2 PLEKHB1 ABCF2 IKZF1 USH1G CRH
